Paper: PMC8036333
Gene lists read by software from the paper's tables and supplementary files (Rummagene). Names were converted to human gene symbols, whatever the organism studied; row order is not kept.

Column: ijms-22-03667.nxml--N_Cases
Caption: [4,8,9]. We found that some genes of interest displayed CNVs in different DNA specimens (**Table 6**)  Genes displaying copy number variations (CNVs) in exo-DNA and in tumor DNANF1BRAFMYCNALKSHANK2PTPN11TP53ATRXCDKN1BKRASTERTCHD5PHOX2BPTPRDSMARCA4FGFR1
Genes (17): SHANK2, BRAF, KCNJ12, DENND3, PTPN11, CDKN1B, TERT, KIT, ATRX, PHOX2B, MYCN, FGFR1, ALK, CHD5, TP53, PLAG1, PTPRD
